Gene lists read by software from the paper's tables and supplementary files (Rummagene). Names were converted to human gene symbols, whatever the organism studied; row order is not kept.

Genes (13): HTR1F, HTR4, HTR6, HTR2A, HTR7, HTR2C, HTR1D, DDC, HTR3B, HTR1B, HTR5A, HTR2B, HTR3A
Column: NRI2017-7138926.nxml--Process
Caption: **Table 1**  List of genes to various serotonin-related processes considered in this studyNeurodevelopmentEnzymatic synthesisTPH-2AADC[nonspecific gen in 5-HT metabolism]StoreVMAT-2 [nonspecific gen in 5-HT metabolism]5HTT (Slc6a4)Receptor interactionHTR1BHTR1DHTR1FHTR2AHTR2BHTR2CHTR3AHTR3BHTR4HTR5AHTR5BHTR6HTR7DegradationMAOB [nonspecific in 5-HT metabolism]

Paper: PMC5463198
